Gene lists read by software from the paper's tables and supplementary files (Rummagene). Names were converted to human gene symbols, whatever the organism studied; row order is not kept.

Genes (21): A2M, ALOX15, AMBRA1, CACNA1C, CCL2, CD14, CD36, COMT, CYP19A1, CYP1A1, DLX5, DRD3, EGR1, HSD11B1, MMP12, NME1, NOTCH4, SERPINA3, TGFB2, TIMP3, VDR
Column: 41598_2020_Article_63021.nxml--Gene_Name
Caption: medication with a significant association with decreased occurrences and delayed onset of AD + P1**8**  Overview of top net-influencers ranked by Betweenness values for overlapping proteins (named by their genes) between AD-psychosis combined network and Vitamin D networkCACNA1CCOMTNOTCH4DRD3CD36EGR1CCL2DLX5CYP1A1A2MVDRTGFB2TIMP3CD14CYP19A1NME1HSD11B1MMP12AMBRA1ALOX15GIG25

Paper: PMC7145835
